Paper: PMC8961608
Gene lists read by software from the paper's tables and supplementary files (Rummagene). Names were converted to human gene symbols, whatever the organism studied; row order is not kept.

Column: biomolecules-12-00224.nxml--Species
Caption: vertebrate Dx and Su(dx)-related proteins in both positively and negatively regulating Notch (summarised in **Table 1**)  Summary of regulatory interactions between Dx and Su(dx)-related proteins and NotchDrosophila melanogasterDownregulatesVertebratesInhibits Notch coactivator recruitment.DTX2DTX3DTX3LDTX4Nedd4NEDD4NEDD4-LWWP1WWP2
Genes (7): DTX3, WWP1, DTX3L, NEDD4, WWP2, DTX4, DTX2
